Paper: PMC10127199
Source: Rummagene, which extracts columns of genes from supplementary tables. Genes are given as human symbols even where the study used another organism, and not in the table's order.

Column: cb2c00877_si_005.xlsx-Tabelle1-Target
Caption: cb2c00877_si_005.xlsx
Genes (33): AKT1, AKT2, AKT3, CLK2, CLK4, DDR1, DDR2, EPHB6, FLT3, GSK3A, GSK3B, IKBKE, IRAK4, JAK1, JAK2, LRRK2, LYN, MAP2K5, MAP3K14, MAP3K19, MAP3K5, MAPK1, MAPK3, NTRK2, PTK2, PTK2B, SGK1, STK10, STK17A, TBK1, TEK, TIE1, TTK

Column: cb2c00877_si_010.xlsx-Tabelle1-Unnamed_2; cb2c00877_si_009.xlsx-Tabelle1-Unnamed_3
Caption: cb2c00877_si_010.xlsx
Genes (58): ADRA1D, ALOX5AP, BCL2, BCL2L1, BCL6, CCR1, CDK8, CFTR, CHRM1, CNR1, CYP11B2, DHODH, DRD4, EDNRA, EDNRB, ELANE, ENPP2, EPHX2, F2R, FAAH, FASN, FNTB, GAK, GNRHR, GPR52, GPR68, ITGAL, JAK3, KISS1R, LHCGR, LRRK2, MALT1, MAPK14, MAPK7, MET, METAP2, MGAT2, MIF, MMP12, MMP13, MRGPRX2, NR3C1, NUDT1, P2RX4, P2RY14, PAK1, PDE10A, PRRT2, PTGDR2, PTGER2, PTGFR, RIPK1, SLC2A1, SLC9A1, SOS1, SYK, TRPA1, TRPM8

Column: cb2c00877_si_006.xlsx-SGC_DSF_kinase_panel-Protein
Caption: cb2c00877_si_006.xlsx
Genes (69): AAK1, ABL1, AKT3, AURKB, BMP2K, BMPR2, BMX, BRAF, BRD4, CAMK2B, CAMK2D, CAMK4, CASK, CDK2, CDKL1, CHEK2, CLK3, DAPK1, DAPK3, DCLK1, DYRK1A, DYRK2, EPHA5, EPHA7, EPHB3, FES, FGFR1, FGFR2, FGFR3, FLT1, GAK, GRK5, GSK3B, MAP2K1, MAP2K4, MAP2K6, MAP2K7, MAP3K5, MAPK10, MAPK9, MARK3, MARK4, MELK, MERTK, MST1, MYT1, NEK1, NEK2, NEK7, OSR1, PAK1, PAK4, PIM3, PLK4, RIOK1, SLK, SRC, SRPK1, STK17A, STK17B, STK24, STK26, STK3, STK38L, TTK, ULK1, ULK3, VRK1, WNK1

Column: cb2c00877_si_004.xlsx-KINOMEScan_data-All_data_in_Percent_Ctrl_unless_stated_otherwise
Caption: cb2c00877_si_004.xlsx
Genes (359): AAK1, ABL2, ACVR1, ACVR1B, ACVR2A, ACVR2B, ACVRL1, AKT1, AKT2, AKT3, ALK, ANKK1, AURKA, AURKB, AURKC, AXL, BLK, BMP2K, BMPR1A, BMPR1B, BMPR2, BMX, BRAF, BRSK1, BRSK2, BTK, BUB1, CAMK1, CAMK1D, CAMK1G, CAMK2A, CAMK2B, CAMK2D, CAMK2G, CAMK4, CAMKK1, CAMKK2, CASK, CDC42BPA, CDC42BPB, CDC42BPG, CDK11A, CDK11B, CDK13, CDK14, CDK15, CDK16, CDK17, CDK18, CDK2, CDK3, CDK4, CDK5, CDK7, CDK8, CDK9, CDKL1, CDKL2, CDKL3, CDKL5, CHEK1, CHEK2, CHUK, CILK1, CIT, CLK1, CLK2, CLK3, CLK4, COQ8A, COQ8B, CSF1R, CSK, CSNK1A1, CSNK1A1L, CSNK1D, CSNK1E, CSNK1G1, CSNK1G2, CSNK1G3, CSNK2A1, CSNK2A2, DAPK1, DAPK2, DAPK3, DCLK1, DCLK2, DCLK3, DDR1, DDR2, DMPK, DSTYK, DYRK1A, DYRK1B, DYRK2, EGFR, EIF2AK1, EIF2AK2, EPHA1, EPHA2, EPHA3, EPHA4, EPHA5, EPHA6, EPHA7, EPHA8, EPHB1, EPHB2, EPHB3, EPHB4, EPHB6, ERBB2, ERBB3, ERBB4, ERN1, FER, FES, FGFR1, FGFR2, FGFR3, FGFR4, FGR, FLT1, FLT3, FLT4, FRK, FYN, GAK, GRK1, GRK2, GRK3, GRK4, GRK7, GSK3A, GSK3B, HASPIN, HCK, HIPK1, HIPK2, HIPK3, HIPK4, HUNK, IGF1R, IKBKB, IKBKE, INSR, INSRR, IRAK1, IRAK3, IRAK4, ITK, KDR, KIT, LATS1, LATS2, LCK, LIMK1, LIMK2, LRRK2, LTK, LYN, MAK, MAP2K1, MAP2K2, MAP2K3, MAP2K4, MAP2K5, MAP2K6, MAP2K7, MAP3K1, MAP3K10, MAP3K11, MAP3K13, MAP3K15, MAP3K19, MAP3K2, MAP3K20, MAP3K3, MAP3K4, MAP3K5, MAP3K6, MAP3K9, MAP4K1, MAP4K2, MAP4K3, MAP4K4, MAP4K5, MAPK1, MAPK10, MAPK15, MAPK3, MAPK7, MAPK8, MAPK9, MAPKAPK2, MAPKAPK5, MARK1, MARK2, MARK3, MARK4, MAST1, MATK, MELK, MERTK, MET, MINK1, MKNK1, MKNK2, MST1, MST1R, MTOR, MUSK, MYLK, MYLK2, MYLK4, MYO3A, MYO3B, NEK1, NEK10, NEK11, NEK2, NEK3, NEK4, NEK5, NEK6, NEK7, NEK9, NIM1K, NLK, NTRK1, NTRK2, NTRK3, NUAK1, NUAK2, OSR1, PAK1, PAK2, PAK3, PAK4, PAK5, PAK6, PDGFRA, PDGFRB, PDPK1, PHKG1, PHKG2, PI4KB, PIK3C2B, PIK3C2G, PIK3C3, PIK3CA, PIK3CB, PIK3CD, PIK3CG, PIKFYVE, PIM1, PIM2, PIM3, PIP4K2B, PIP4K2C, PIP5K1A, PIP5K1C, PKMYT1, PKN1, PKN2, PLK1, PLK2, PLK3, PLK4, PRKCD, PRKCE, PRKCH, PRKCI, PRKCQ, PRKD1, PRKD2, PRKD3, PRKG1, PRKG2, PRKX, PTK2, PTK2B, PTK6, RAF1, RET, RIOK1, RIOK2, RIOK3, RIPK1, RIPK2, RIPK4, ROCK1, ROCK2, ROS1, RPS6KB1, SBK1, SGK1, SGK2, SGK3, SIK2, SIK3, SLK, SNRK, SRC, SRMS, SRPK1, SRPK2, SRPK3, STK10, STK11, STK16, STK17A, STK17B, STK24, STK25, STK26, STK3, STK32A, STK32B, STK32C, STK33, STK35, STK36, STK38L, STK39, SYK, TAOK1, TAOK2, TAOK3, TBK1, TEC, TEK, TESK1, TGFBR1, TGFBR2, TIE1, TLK1, TLK2, TNIK, TNK1, TNK2, TNNI3K, TRPM6, TSSK1B, TSSK3, TTK, TXK, TYRO3, ULK1, ULK2, ULK3, VRK2, WEE1, WEE2, WNK1, WNK2, WNK3, WNK4, ZAP70

Column: cb2c00877_si_004.xlsx-KINOMEScan_data-Unnamed_1
Caption: cb2c00877_si_004.xlsx
Genes (389): AAK1, ABL1, ABL2, ACVR1, ACVR1B, ACVR2A, ACVR2B, ACVRL1, AKT1, AKT2, AKT3, ALK, ANKK1, AURKA, AURKB, AURKC, AXL, BLK, BMP2K, BMPR1A, BMPR1B, BMPR2, BMX, BRAF, BRSK1, BRSK2, BTK, BUB1, CAMK1, CAMK1D, CAMK1G, CAMK2A, CAMK2B, CAMK2D, CAMK2G, CAMK4, CAMKK1, CAMKK2, CASK, CDC42BPA, CDC42BPB, CDC42BPG, CDK11A, CDK11B, CDK13, CDK14, CDK15, CDK16, CDK17, CDK18, CDK19, CDK2, CDK3, CDK4, CDK5, CDK7, CDK8, CDK9, CDKL1, CDKL2, CDKL3, CDKL5, CHEK1, CHEK2, CHUK, CILK1, CIT, CLK1, CLK2, CLK3, CLK4, COQ8A, COQ8B, CSF1R, CSK, CSNK1A1, CSNK1A1L, CSNK1D, CSNK1E, CSNK1G1, CSNK1G2, CSNK1G3, CSNK2A1, CSNK2A2, DAPK1, DAPK2, DAPK3, DCLK1, DCLK2, DCLK3, DDR1, DDR2, DMPK, DSTYK, DYRK1A, DYRK1B, DYRK2, EGFR, EIF2AK1, EIF2AK2, EIF2AK4, EPHA1, EPHA2, EPHA3, EPHA4, EPHA5, EPHA6, EPHA7, EPHA8, EPHB1, EPHB2, EPHB3, EPHB4, EPHB6, ERBB2, ERBB3, ERBB4, ERN1, FER, FES, FGFR1, FGFR2, FGFR3, FGFR4, FGR, FLT1, FLT3, FLT4, FRK, FYN, GAK, GRK1, GRK2, GRK3, GRK4, GRK7, GSK3A, GSK3B, HASPIN, HCK, HIPK1, HIPK2, HIPK3, HIPK4, HUNK, IGF1R, IKBKB, IKBKE, INSR, INSRR, IRAK1, IRAK3, IRAK4, ITK, JAK1, JAK2, JAK3, KDR, KIT, LATS1, LATS2, LCK, LIMK1, LIMK2, LRRK2, LTK, LYN, MAK, MAP2K1, MAP2K2, MAP2K3, MAP2K4, MAP2K5, MAP2K6, MAP2K7, MAP3K1, MAP3K10, MAP3K11, MAP3K12, MAP3K13, MAP3K14, MAP3K15, MAP3K19, MAP3K2, MAP3K20, MAP3K3, MAP3K4, MAP3K5, MAP3K6, MAP3K7, MAP3K9, MAP4K1, MAP4K2, MAP4K3, MAP4K4, MAP4K5, MAPK1, MAPK10, MAPK11, MAPK12, MAPK13, MAPK14, MAPK15, MAPK3, MAPK4, MAPK6, MAPK7, MAPK8, MAPK9, MAPKAPK2, MAPKAPK5, MARK1, MARK2, MARK3, MARK4, MAST1, MATK, MELK, MERTK, MET, MINK1, MKNK1, MKNK2, MST1R, MTOR, MUSK, MYLK, MYLK2, MYLK3, MYLK4, MYO3A, MYO3B, NEK1, NEK10, NEK11, NEK2, NEK3, NEK4, NEK5, NEK6, NEK7, NEK9, NLK, NTRK1, NTRK2, NTRK3, NUAK1, NUAK2, OXSR1, PAK1, PAK2, PAK3, PAK4, PAK5, PAK6, PDGFRA, PDGFRB, PDPK1, PHKG1, PHKG2, PI4KB, PIK3C2B, PIK3C2G, PIK3C3, PIK3CA, PIK3CB, PIK3CD, PIK3CG, PIKFYVE, PIM1, PIM2, PIM3, PIP4K2B, PIP4K2C, PIP5K1A, PIP5K1C, PKMYT1, PKN1, PKN2, PLK1, PLK2, PLK3, PLK4, PNCK, PRKAA1, PRKAA2, PRKACA, PRKACB, PRKCD, PRKCE, PRKCH, PRKCI, PRKCQ, PRKD1, PRKD2, PRKD3, PRKG1, PRKG2, PRKX, PRP4K, PTK2, PTK2B, PTK6, RAF1, RET, RIOK1, RIOK2, RIOK3, RIPK1, RIPK2, RIPK4, ROCK1, ROCK2, ROS1, RPS6KA1, RPS6KA2, RPS6KA3, RPS6KA4, RPS6KA5, RPS6KA6, RPS6KB1, SBK1, SGK1, SGK2, SGK3, SIK1, SIK2, SLK, SNRK, SRC, SRMS, SRPK1, SRPK2, SRPK3, STK10, STK11, STK16, STK17A, STK17B, STK24, STK25, STK26, STK3, STK32A, STK32B, STK32C, STK33, STK35, STK36, STK38, STK38L, STK39, STK4, SYK, TAOK1, TAOK2, TAOK3, TBK1, TEC, TEK, TESK1, TGFBR1, TGFBR2, TIE1, TLK1, TLK2, TNIK, TNK1, TNK2, TNNI3K, TRPM6, TSSK1B, TSSK3, TTK, TXK, TYK2, TYRO3, ULK1, ULK2, ULK3, VRK2, WEE1, WEE2, WNK1, WNK2, WNK3, WNK4, YES1, ZAP70

Column: cb2c00877_si_004.xlsx-KINOMEScan_data-Unnamed_2
Caption: cb2c00877_si_004.xlsx
Genes (392): AAK1, ABL1, ABL2, ACVR1, ACVR1B, ACVR2A, ACVR2B, ACVRL1, AKT1, AKT2, AKT3, ALK, ANKK1, AURKA, AURKB, AURKC, AXL, BLK, BMP2K, BMPR1A, BMPR1B, BMPR2, BMX, BRAF, BRSK1, BRSK2, BTK, BUB1, CAMK1, CAMK1D, CAMK1G, CAMK2A, CAMK2B, CAMK2D, CAMK2G, CAMK4, CAMKK1, CAMKK2, CASK, CDC42BPA, CDC42BPB, CDC42BPG, CDK11A, CDK11B, CDK13, CDK14, CDK15, CDK16, CDK17, CDK18, CDK19, CDK2, CDK3, CDK4, CDK5, CDK7, CDK8, CDK9, CDKL1, CDKL2, CDKL3, CDKL5, CHEK1, CHEK2, CHUK, CILK1, CIT, CLK1, CLK2, CLK3, CLK4, COQ8A, COQ8B, CSF1R, CSK, CSNK1A1, CSNK1A1L, CSNK1D, CSNK1E, CSNK1G1, CSNK1G2, CSNK1G3, CSNK2A1, CSNK2A2, DAPK1, DAPK2, DAPK3, DCLK1, DCLK2, DCLK3, DDR1, DDR2, DMPK, DSTYK, DYRK1A, DYRK1B, DYRK2, EGFR, EIF2AK1, EIF2AK2, EIF2AK4, EPHA1, EPHA2, EPHA3, EPHA4, EPHA5, EPHA6, EPHA7, EPHA8, EPHB1, EPHB2, EPHB3, EPHB4, EPHB6, ERBB2, ERBB3, ERBB4, ERN1, FER, FES, FGFR1, FGFR2, FGFR3, FGFR4, FGR, FLT1, FLT3, FLT4, FRK, FYN, GAK, GRK1, GRK2, GRK3, GRK4, GRK7, GSK3A, GSK3B, HASPIN, HCK, HIPK1, HIPK2, HIPK3, HIPK4, HUNK, IGF1R, IKBKB, IKBKE, INSR, INSRR, IRAK1, IRAK3, IRAK4, ITK, JAK1, JAK2, JAK3, KDR, KIT, LATS1, LATS2, LCK, LIMK1, LIMK2, LRRK2, LTK, LYN, MAK, MAP2K1, MAP2K2, MAP2K3, MAP2K4, MAP2K5, MAP2K6, MAP2K7, MAP3K1, MAP3K10, MAP3K11, MAP3K12, MAP3K13, MAP3K14, MAP3K15, MAP3K19, MAP3K2, MAP3K20, MAP3K3, MAP3K4, MAP3K5, MAP3K6, MAP3K7, MAP3K9, MAP4K1, MAP4K2, MAP4K3, MAP4K4, MAP4K5, MAPK1, MAPK10, MAPK11, MAPK12, MAPK13, MAPK14, MAPK15, MAPK3, MAPK4, MAPK6, MAPK7, MAPK8, MAPK9, MAPKAPK2, MAPKAPK5, MARK1, MARK2, MARK3, MARK4, MAST1, MATK, MELK, MERTK, MET, MINK1, MKNK1, MKNK2, MST1R, MTOR, MUSK, MYLK, MYLK2, MYLK3, MYLK4, MYO3A, MYO3B, NEK1, NEK10, NEK11, NEK2, NEK3, NEK4, NEK5, NEK6, NEK7, NEK9, NIM1K, NLK, NTRK1, NTRK2, NTRK3, NUAK1, NUAK2, OXSR1, PAK1, PAK2, PAK3, PAK4, PAK5, PAK6, PDGFRA, PDGFRB, PDPK1, PHKG1, PHKG2, PI4KB, PIK3C2B, PIK3C2G, PIK3C3, PIK3CA, PIK3CB, PIK3CD, PIK3CG, PIKFYVE, PIM1, PIM2, PIM3, PIP4K2B, PIP4K2C, PIP5K1A, PIP5K1C, PKMYT1, PKN1, PKN2, PLK1, PLK2, PLK3, PLK4, PNCK, PRKAA1, PRKAA2, PRKACA, PRKACB, PRKCD, PRKCE, PRKCH, PRKCI, PRKCQ, PRKD1, PRKD2, PRKD3, PRKG1, PRKG2, PRKX, PRP4K, PTK2, PTK2B, PTK6, RAF1, RET, RIOK1, RIOK2, RIOK3, RIPK1, RIPK2, RIPK4, ROCK1, ROCK2, ROS1, RPS6KA1, RPS6KA2, RPS6KA3, RPS6KA4, RPS6KA5, RPS6KA6, RPS6KB1, SBK1, SBK3, SGK1, SGK2, SGK3, SIK1, SIK2, SIK3, SLK, SNRK, SRC, SRMS, SRPK1, SRPK2, SRPK3, STK10, STK11, STK16, STK17A, STK17B, STK24, STK25, STK26, STK3, STK32A, STK32B, STK32C, STK33, STK35, STK36, STK38, STK38L, STK39, STK4, SYK, TAOK1, TAOK2, TAOK3, TBK1, TEC, TEK, TESK1, TGFBR1, TGFBR2, TIE1, TLK1, TLK2, TNIK, TNK1, TNK2, TNNI3K, TRPM6, TSSK1B, TSSK3, TTK, TXK, TYK2, TYRO3, ULK1, ULK2, ULK3, VRK2, WEE1, WEE2, WNK1, WNK2, WNK3, WNK4, YES1, ZAP70

Column: cb2c00877_si_002.xlsx-Sheet1-Target
Caption: cb2c00877_si_002.xlsx
Genes (63): ADRA1D, ALOX5AP, BCL2, BCL2L1, BCL6, CCR1, CFTR, CHRM1, CMA1, CNR1, CYP11B2, DHODH, DRD4, EDNRA, EDNRB, ELANE, ENPP2, EPHX2, F2R, FAAH, FASN, FNTB, GLS, GNRHR, GPR52, GPR68, IKBKB, IRAK4, ITGAL, KISS1R, LHCGR, LRRK2, MALT1, MAPK14, MAPK7, MET, METAP2, MGAT2, MIF, MMP12, MMP13, MRGPRX2, NR3C1, NUDT1, OGA, P2RX4, P2RY14, PDE10A, PIP4K2A, PTGDR2, PTGER2, PTGFR, RIPK1, RORC, SLC16A3, SLC2A1, SLC9A1, SOS1, SYK, TRPA1, TRPM8, UCHL1, VNN1

Column: cb2c00877_si_003.xlsx-Receptor_screen-Unnamed_1
Caption: cb2c00877_si_003.xlsx
Genes (44): ADRA1A, ADRA1B, ADRA1D, ADRA2A, ADRA2B, ADRA2C, ADRB1, ADRB2, ADRB3, CHRM1, CHRM2, CHRM3, CHRM4, CHRM5, DRD1, DRD2, DRD3, DRD4, DRD5, GABRA1, HRH1, HRH2, HRH3, HRH4, HTR1A, HTR1B, HTR1D, HTR1E, HTR2A, HTR2B, HTR2C, HTR3A, HTR5A, HTR6, HTR7, OPRD1, OPRK1, OPRL1, OPRM1, SIGMAR1, SLC6A2, SLC6A3, SLC6A4, TMEM97

Column: cb2c00877.nxml--target_family
Caption: for 20 h. Serially diluted inhibitor and NanoBRET Kinase Tracer (as indicated in the **Table 2**)MAP3K5AKT1AKT2AKT3TEKTIE1STK10MAPK1TBK1SGK1PTK2PTK2BIKBKESTK17AFLT3MAP2K5MAP3K19IRAK4NTRK2JAK1JAK2DDR1DDR2LYNEPHB6MAPK3NTRK1GSK3BGSK3ALRRK2CLK2CLK4MAP3K14TTK
Genes (30): CCR1, CHRM1, CNR1, DRD4, EDNRA, EDNRB, F2R, GNRHR, GPR52, IKBKB, IRAK4, KISS1R, LHCGR, LRRK2, MAPK14, MAPK7, MET, MRGPRX2, P2RX4, P2RY14, PIP4K2A, PTGDR2, PTGER2, PTGFR, RIPK1, SLC9A1, SYK, TAAR2, TRPA1, TRPM8

Column: cb2c00877.nxml--target
Genes (34): AKT1, AKT2, AKT3, CLK2, CLK4, DDR1, DDR2, EPHB6, FLT3, GSK3A, GSK3B, IKBKE, IRAK4, JAK1, JAK2, LRRK2, LYN, MAP2K5, MAP3K14, MAP3K19, MAP3K5, MAPK1, MAPK3, NTRK1, NTRK2, PTK2, PTK2B, SGK1, STK10, STK17A, TBK1, TEK, TIE1, TTK
